Paper: PMC8044795
Source: Rummagene, which extracts columns of genes from supplementary tables. Genes are given as human symbols even where the study used another organism, and not in the table's order.

Column: Table_1.docx-1-ABL1
Caption: 1C. Reverse transcriptase (RT)-PCR covering 56 commonly detected fusion genes in leukemia (listed in **Supplementary Table 1**)  Click here for additional data file
Genes (10): TRAF3 NOTCH3 KLF2 CARD11 PTPN11 STAG2 CSF3R ID3 RPS26 ERG

Column: Table_1.docx-1-ASXL1
Caption: 1C. Reverse transcriptase (RT)-PCR covering 56 commonly detected fusion genes in leukemia (listed in **Supplementary Table 1**)  Click here for additional data file
Genes (10): ETV6 RUNX1 CBL IDH1 STAT3 KRAS RAD21 U2AF1 NPM1 CUX1

Column: Table_1.docx-1-ATM
Caption: 1C. Reverse transcriptase (RT)-PCR covering 56 commonly detected fusion genes in leukemia (listed in **Supplementary Table 1**)  Click here for additional data file
Genes (9): RBPJ EZH2 SETBP1 UTRN CBLB IDH2 CXCR4 MAP2K1 NRAS

Column: Table_1.docx-1-ATRX
Caption: 1C. Reverse transcriptase (RT)-PCR covering 56 commonly detected fusion genes in leukemia (listed in **Supplementary Table 1**)  Click here for additional data file
Genes (10): IKZF1 WAS TERT NT5C2 MAX DDX41 RET SETD2 FANCA CCND3

Column: Table_1.docx-1-BCL11B
Caption: 1C. Reverse transcriptase (RT)-PCR covering 56 commonly detected fusion genes in leukemia (listed in **Supplementary Table 1**)  Click here for additional data file
Genes (10): RPL10 PAX5 SF1 TET2 IL7R FBXW7 NSD2 DKC1 CD33 MEF2B

Column: Table_1.docx-1-BCL9
Caption: 1C. Reverse transcriptase (RT)-PCR covering 56 commonly detected fusion genes in leukemia (listed in **Supplementary Table 1**)  Click here for additional data file
Genes (9): WT1 CDKN2A RPL11 PDGFRA IRF4 KMT2A FLT3 SF3B1 TINF2

Column: Table_1.docx-1-BCOR
Caption: 1C. Reverse transcriptase (RT)-PCR covering 56 commonly detected fusion genes in leukemia (listed in **Supplementary Table 1**)  Click here for additional data file
Genes (9): DNMT3A MPL GATA1 CEBPA SH2B3 JAK1 RPL24 PHF6 TLE1

Column: Table_1.docx-1-BCORL1
Caption: 1C. Reverse transcriptase (RT)-PCR covering 56 commonly detected fusion genes in leukemia (listed in **Supplementary Table 1**)  Click here for additional data file
Genes (10): DNMT3B MYC SMC1A CNOT3 JAK2 TLR2 GATA2 ZRSR2 RPL35A PIK3CA

Column: Table_1.docx-1-BIRC3
Caption: 1C. Reverse transcriptase (RT)-PCR covering 56 commonly detected fusion genes in leukemia (listed in **Supplementary Table 1**)  Click here for additional data file
Genes (9): SMC3 JAK3 GNAS MYD88 PIM1 RPL5 EGFR TMEM14B CREBBP

Column: Table_1.docx-1-BRAF
Caption: 1C. Reverse transcriptase (RT)-PCR covering 56 commonly detected fusion genes in leukemia (listed in **Supplementary Table 1**)  Click here for additional data file
Genes (9): ELANE NOTCH1 SRSF2 KDM6A CRLF2 PRPF40B GNB1 RPS14 TNFAIP3

Column: Table_1.docx-1-CALR
Caption: 1C. Reverse transcriptase (RT)-PCR covering 56 commonly detected fusion genes in leukemia (listed in **Supplementary Table 1**)  Click here for additional data file
Genes (9): RPS19 PTEN NOTCH2 SRSF6 TP53 HLA-A KIT CSF1R EP300

Column: fonc-11-651494.nxml--Gene
Caption: studies (including this case) assessed common recurrent mutations by next-generation sequencing. As shown in **Table 2**  Molecular sequencing data of T-ALL patients with SET-CAN/NUP214 fusionNOTCH1PHF6KRASJAK3CCND3JAK1STAT5BDNM2EEDSUZ12CHD4MINK1KMT2DEZH2NRASFBW7
Genes (16): KRAS PHF6 NOTCH1 FBXW7 JAK3 CHD4 STAT5B SUZ12 JAK1 EED KMT2D MINK1 EZH2 NRAS DNM2 CCND3
